Paper: PMC8271163
Gene lists read by software from the paper's tables and supplementary files (Rummagene). Names were converted to human gene symbols, whatever the organism studied; row order is not kept.

Column: mmc6.xlsx-NANOS2_IP-MassSpec-Protein
Caption: **Table S5**  Table S5. NANOS2-associated proteins in SSC lines, related to figure 4Proteins found to interact by MS with TAG-NANOS2 in SSC cell lines with a greater than 4 fold enrichment and significance of less than P 0.05 are listed for untreated and RNase-treated IPs
Genes (9): CNOT1, CNOT10, CNOT2, CNOT3, CNOT7, CNOT8, CNOT9, NANOS2, TRIM21
